Gene lists read by software from the paper's tables and supplementary files (Rummagene). Names were converted to human gene symbols, whatever the organism studied; row order is not kept.

Genes (5): CCN2, FN1, GAPDH, TEAD1, ZEB1
Column: 41467_2025_56941_MOESM1_ESM.pdf-0-Target_gene

Paper: PMC11822051
